Source: Rummagene, which extracts columns of genes from supplementary tables. Genes are given as human symbols even where the study used another organism, and not in the table's order.

Genes (9): BCL2, CASP3, EGFR, ESR1, FOS, HSP90AA1, IL6, MAPK8, MYC
Column: fphar-15-1361379.nxml-TABLE_2-Gene_name

Paper: PMC10999575
